Source: Rummagene, which extracts columns of genes from supplementary tables. Genes are given as human symbols even where the study used another organism, and not in the table's order.

Genes (19): CLEC16A, DENND1B, ELMO1, IL12A, IL12RB2, IL7R, IRF8, MAPT, MMEL1, PLCL2, RAD51B, SPIB, SYNGR1, TIMMDC1, TNFAIP2, TNFRSF1A, TNFSF11, TNPO3, TYK2
Column: nihms633110.nxml--Candidate_Gene; nihms633110.pdf-0-Candidate_Gene
Caption: albeit with very low minor allele frequency (1.9% in cases and 3.4% in controls). **Table 1**  Associations of published risk SNPs for PBC in discovery sampleMMEL1IL12RB2DENND1BPLCL2TIMMDC1TNPO3IL12AMANBA/NFKB1IL7RHLA regionELMO1RPS6KAPOU2AFCXCR5/ DDX6TNFRSF1AATXN2/BRAPTNFSF11RAD51BTNFAIP2CLEC16AIRF8ZPBP2 /ORMDL3MAPTTYK2SPIBSYNGR1

Paper: PMC5553973
